Paper: PMC7079433
Gene lists read by software from the paper's tables and supplementary files (Rummagene). Names were converted to human gene symbols, whatever the organism studied; row order is not kept.

Column: 12943_2020_Article_1181.nxml--Direct_target
Caption: of connections to targets. Detailed information about the network composition are reported in Table **2**  List of ncRNA-target and the type of interaction present in the networkHK2PFKFB3PNUTSSNIP1ESR1FOXO3DNMT3BHIF1Alet-7LIN28MIR675PDK1SAHHBECN1BRD4EZH2HBXIPKDM1ANLKMIR185CDKN1BE2F1AKT1BRKLRRK2PIP3ID4MIR216p53PNPOSRSF1TEAD1VEGFABMPR2ARHGAP18ZEB1ZEB2Sec23aOBRPDGFRBAxlONECUT2RUNX2SLUGTP63Ubc13EGR1PRKCBLMTK3AMOTL1PLAUSLC6A14BTG2NCOA3MAPKCGASENPP1PDHXABCG2CDC42Hsp47SMARCA5SMARCD1mTORBCL2L11DYRK1AHOXD10KLF4PTENTbx5HDAC5HER2HER3FN1IRAK1TRAF6NF-KB1MMP-14TUSC3PalladinSMAD7HOXB7SPRED1PIK3R1TET2CDH11ITGA5ITGB3EIF5A2SCA1AGO2SRCC22ORF28eEF2KFOXM1GFRA3MCT-1NOTCH1tRNAiMETSTARD13FOXO1FOXN3GATA3JAM1MIR204SIN3AMIR122
Genes (87): SLC6A14, CDC42, BRD4, ZEB1, CDKN1B, TEAD1, SMARCD1, ESR1, AGO2, EIF5A2, SMAD7, FOXN3, ERBB3, HIF1A, ITGB3, AKT1, NOTCH1, HDAC5, PLAU, SIN3A, SMARCA5, FOXO1, PPP1R10, NCOA3, PRKCB, RUNX2, TP63, CDH11, NLK, IRAK1, AHCY, SRC, ZEB2, PIK3R1, STARD13, EZH2, GFRA3, PFKFB3, LRRK2, EGR1, FN1, PDK1, HOXB7, BMPR2, ENPP1, PTEN, LEPR, ONECUT2, DYRK1A, PNPO, BCL2L11, GATA3, FOXM1, FOXO3, MCTS1, PDGFRB, VEGFA, ARHGAP18, HK2, ERBB2, ITGA5, ID4, AMOTL1, SRSF1, F11R, ATXN1, BTG2, TUSC3, LAMTOR5, PTK6, E2F1, SPRED1, HOXD10, SNIP1, CGAS, KDM1A, DNMT3B, PDHX, KLF4, TRAF6, LMTK3, MMP14, TET2, LIN28A, SNAI2, BECN1, ABCG2
